Gene lists read by software from the paper's tables and supplementary files (Rummagene). Names were converted to human gene symbols, whatever the organism studied; row order is not kept.

Genes (8): C2, C12orf57, C3, C5, C4A, C6, C7, C9
Column: 13059_2026_4200_MOESM1_ESM.xlsx-Table_S2-Table_S2_Example_genome_bins_of_the_synthetic_community

Genes (6): C3, C7, C5, C2, C9, C12orf57
Column: 13059_2026_4200_MOESM1_ESM.xlsx-Table_S8-Unnamed_2

Paper: PMC13644095
